Source: Rummagene, which extracts columns of genes from supplementary tables. Genes are given as human symbols even where the study used another organism, and not in the table's order.

Genes (84): JUND, NSUN7, FMR1, EIF1, IGFBP2, IGF2BP3, APAF1, DCPS, LSM1, IFIT5, DXO, TRDMT1, METTL3, ALKBH5, NCBP1, NUDT12, IGF2BP2, TET2, IGFBP1, RBM15B, PARN, IGF2BP1, YTHDF3, CDK1, DNMT1, TET3, YTHDF1, EIF4E3, TET1, CBLL1, YTHDC2, NUDT3, ALKBH1, RRP8, WDR4, EIF4G1, NUDT10, CCNB1, DNMT3A, NUDT4, EIF4G3, PHAX, METTL16, NUDT11, NUDT16, METTL14, CYFIP1, EIF4E2, NSUN3, ELAVL1, SNUPN, NSUN6, YTHDC1, XPO1, IGFBP3, YBX1, TRMT10C, LRPPRC, LARP1, TRMT61A, HNRNPA2B1, HNRNPC, DCP2, TRMT6, TGS1, YTHDF2, GEMIN5, NOP2, ALYREF, NSUN2, WTAP, IPO8, METTL1, RBMX, EIF4E, EIF4A1, ZC3H13, NCBP2, ALKBH3, AGO2, EIF3D, RBM15, NSUN4, DNMT3B
Column: 432_2026_6557_MOESM2_ESM.xlsx-Sheet1-Table_1_List_of_RNA_modification_regulators_used_in_the_analysis

Genes (28): RORB, BMPR1B, FGF5, PCLO, RASGRF1, GPAT3, RPRM, FUT9, GADL1, RFX6, CXCL5, PRDM7, DNAH5, ATP6V0D2, SH3GL2, AICDA, MME, GABRA5, CA8, MBL2, CR2, PCSK9, OR4A16, AWAT2, IRS4, OLAH, MYL1, CCNA1
Column: 432_2026_6557_MOESM3_ESM.xlsx-ClusterA_KEGG-Unnamed_12

Paper: PMC13737316
